Source: Rummagene, which extracts columns of genes from supplementary tables. Genes are given as human symbols even where the study used another organism, and not in the table's order.

Genes (6): IDO1 IFNG PTK2 IDO2 TGFB1 IFNA1
Column: CAM4-11-1573-s003.xlsx-suppl_table_3-Supplementary_Table_3_Identification_of_prognostic_genes_with_hazard_ratio_1_A_Hazard_ratio_of_2_gene_signatures_B_p-value_of_the_2_gene_signature
Caption: Iterative screening of gene combinations was performed to identify significant genes (Tables S2 and **S3**)  Table S3  Click here for additional data file

Genes (17): CCL17 GUSB LDHA ABCF1 IFNG STAT1 HPRT1 POLR1B PTK2 IDO1 RORC CASP3 IFNA1 TGFB1 BCL2L1 SOCS1 IDO2
Column: CAM4-11-1573-s004.xlsx-Suppl_Table_1_A-Supplementary_Table_1_Target_and_Probe_sequences_used_in_this_study; CAM4-11-1573-s004.xlsx-Suppl_Table_1_B-Unnamed_2; CAM4-11-1573-s004.xlsx-Suppl_Table_1_C-Unnamed_2
Caption: (IDT). The target sequences, Probe A, and Probe B sequences are present in Table **S1**  Table S1  Click here for additional data file

Genes (18): IFNA1 RPLP0 LDHA IDO2 HPRT1 IDO1 POLR1B CCL17 PTK2 SOCS1 ABCF1 TGFB1 GUSB BCL2L1 CASP3 RORC STAT1 IFNG
Column: CAM4-11-1573-s004.xlsx-Suppl_Table_1_A-Unnamed_6
Caption: (IDT). The target sequences, Probe A, and Probe B sequences are present in Table **S1**  Table S1  Click here for additional data file

Genes (6): BCL2L1 STAT1 RORC SOCS1 CASP3 CCL17
Column: CAM4-11-1573-s002.xlsx-suppl_table_2-Supplementary_Table_2_Identification_of_prognostic_genes_with_hazard_ratio_1_A_Hazard_ratio_of_2_gene_signatures_B_p-value_of_the_2_gene_signature
Caption: CRC patients. Iterative screening of gene combinations was performed to identify significant genes (Tables **S2**)  Table S2  Click here for additional data file

Paper: PMC8921909
